Paper: PMC10726539 (part 2 of 2)
Source: Rummagene, which extracts columns of genes from supplementary tables. Genes are given as human symbols even where the study used another organism, and not in the table's order.

Column: 12864_2023_9889_MOESM2_ESM.txt--fiveprime_symbol
Caption: data for validation of the predicted fusion transcripts. We found discordant read pairs supporting 4**2**  Additional file 2. Validated fusion genes in TCGA samples
Genes (1576): A2M AAK1 AARS1 AATF ABCB9 ABCD3 ABCF1 ABHD14A ABI1 ABLIM2 ABR ACACA ACBD3 ACER3 ACLY ACO2 ACOT7 ACOT9 ACOXL ACSF2 ACSF3 ACSL1 ACSM2B ACTL8 ACTN2 ACTN4 ACVR1B ADAM17 ADAMTS17 ADAMTS9 ADAR ADCK2 ADCY3 ADGRA2 ADGRF1 ADGRF5 ADI1 ADIPOR2 ADK ADORA2B AFAP1 AFAP1L1 AFDN AFMID AGAP2 AGAP3 AGO2 AGPAT1 AHI1 AHNAK AK6 AKAP1 AKAP9 AKIRIN2 ALCAM ALDH5A1 ALG8 ALK AMOTL1 ANK1 ANK2 ANKAR ANKFN1 ANKRD11 ANKRD13D ANKRD18B ANKRD42 ANKRD46 ANKS6 ANKUB1 ANLN ANO1 ANP32A AP1B1 AP1M1 AP2A1 AP2M1 AP4S1 AP5Z1 APCDD1 APOO APTX ARB2A ARF3 ARFGAP1 ARFGAP2 ARFGEF2 ARFIP1 ARFRP1 ARHGAP19 ARHGAP26 ARHGAP39 ARHGAP8 ARHGDIB ARHGEF12 ARHGEF16 ARHGEF2 ARHGEF26 ARID1A ARID1B ARID3A ARID4A ARIH2 ARL8A ARMC8 ARRB1 ASAP2 ASH1L ASPNAT ASRGL1 ASTN2 ASXL1 ATAD2 ATF6 ATG2B ATG4C ATN1 ATP2B4 ATP6V0A4 ATP6V0E1 ATP6V1D ATRX AVIL AVL9 AVPR1A AXIN1 AZIN2 B3GLCT B4GALNT1 B4GALT1 B9D1 B9D2 BAALC BABAM2 BAG4 BAG6 BAIAP2L1 BCAN BCAP31 BCAS3 BCL7C BCOR BDNF BFAR BICD1 BIRC2 BIRC6 BLTP1 BLTP3B BMAL1 BMP6 BORCS8 BORCS8-MEF2B BPTF BRD3OS BSCL2 BTBD2 BTBD7 BTBD9 BTN3A2 C2CD3 C2CD5 C5 CA13 CAB39L CABIN1 CACHD1 CACNA1A CACNA1C CACNA1D CACNB1 CADM1 CADM4 CALB1 CALCOCO2 CALD1 CAMSAP2 CANX CAP1 CAP2 CAPZB CARD8 CARM1 CARMIL1 CASD1 CASTOR2 CASZ1 CAVIN1 CBFA2T2 CBL CBY1 CCDC191 CCDC40 CCDC43 CCDC6 CCDC9 CCDC91 CCDC97 CCND2 CCNY CCSER1 CCT2 CCT3 CCT4 CCT5 CD151 CD302 CD74 CDC37 CDC42BPA CDC42EP2 CDC6 CDCA5 CDH1 CDH13 CDK12 CDK6 CDK8 CDKAL1 CDKL1 CDKN2A CDON CDV3 CEACAM19 CEBPG CEBPZ CELF1 CELF5 CELSR1 CENPO CENPV CEP170 CEP170B CEP192 CEP295 CEP41 CEP57L1 CEP70 CERK CES2 CFAP263 CFAP97 CHCHD3 CHD4 CHD9 CHERP CHID1 CHMP1A CHMP4B CHMP5 CHN2 CHRAC1 CHRM3 CIAO1 CIITA CLDN11 CLEC16A CLIC2 CLK2 CLN6 CLOCK CLPTM1 CLTC CLU CMAS CMC1 CNBD1 CNIH1 CNIH3 CNNM2 CNOT11 CNOT2 CNTNAP2 COA1 COA8 COG5 COIL COL1A1 COL23A1 COL26A1 COLGALT1 COPG2 COQ7 COQ8B CORO1B COX17 COX6B1 CPB1 CPEB4 CPLX1 CPM CPSF6 CRACD CRAMP1 CREB5 CREBBP CREBRF CRIM1 CRYBG1 CSDE1 CSMD1 CSNK1G1 CSNK2A1 CTBP2 CTDSP2 CTF1 CTNNA1 CTPS1 CTSW CTTN CTU1 CUL4A CWC25 CYB561 CYC1 CYP2B6 DAG1 DALRD3 DAP DAP3 DAPL1 DAZAP1 DCAF13 DCAF6 DCAKD DCHS2 DCLK1 DCPS DDB1 DDR1 DDX19A DDX23 DDX39B DDX42 DDX52 DENND6B DEPDC5 DESI1 DGCR2 DGKG DHRS12 DIP2A DIP2B DIP2C DLEU7 DLGAP4 DMTF1 DNAAF11 DNAJB1 DNAJC17 DNM1L DNMT3B DOCK1 DOCK2 DOCK3 DPP3 DSTN DTX3 DTX4 DUS4L DUSP14 DYNC1H1 DYNC1I2 DYNC2I1 DYNC2I2 DYRK1A DYRK2 ECE1 ECI2 ECT2 EDC3 EDEM2 EEA1 EEF1A2 EEF1AKMT3 EEF1E1 EEF2K EFCAB11 EFNA3 EGFR EHBP1L1 EHD1 EHF EIF2A EIF2AK2 EIF2S1 EIF2S2 EIF3J EIF3K EIF3L EIF4A1 EIF4ENIF1 EIF4G3 ELF5 ELOF1 ELP2 EML1 ENOX1 ENOX2 ENTPD5 EP300 EP400 EPB41 EPB41L4A EPC2 EPS15 EPS15L1 ERBB2 ERBB3 ERGIC1 ERP44 ERRFI1 ERVMER34-1 ESPN ESR1 ESRP2 ESRRG ETFB ETV6 EVA1C EVI5L EVPL EXOC4 EXOC6B EXT1 EZR F11R FAF1 FAM120B FAM13C FAM168A FAM193A FAM193B FAM219A FAM222B FANCL FARP1 FARS2 FBF1 FBXL18 FBXL20 FBXO2 FBXO32 FBXO33 FBXO34 FBXO36 FBXO44 FBXW4 FBXW5 FBXW7 FCGRT FCHSD2 FDCSP FDFT1 FDX1 FERMT1 FGD4 FGF12 FGFR3 FHIT FHOD3 FIG4 FKBP8 FLNB FLOT2 FLYWCH1 FNBP4 FNIP2 FOXO6 FOXP1 FRAS1 FREM1 FREM2 FRMD5 FRMD6 FRS2 FRYL FSTL3 FUS FUZ FXR1 FXYD3 FZR1 GAB2 GABPB2 GABRA3 GALNT16 GALNT7 GANAB GATA4 GATAD2B GBA1 GDI2 GFAP GGNBP2 GHITM GIGYF2 GIPR GLI3 GLRX3 GNA12 GNA13 GNAI3 GNAS GNB1 GNMT GOLGA4 GOLGA8B GOLPH3L GOPC GPATCH8 GPC3 GPHN GPN1 GPR155 GPR160 GRAMD2B GRB10 GRB2 GRHL2 GRIK4 GRIN2A GRIP1 GRK3 GSE1 GSK3B GTF2IRD1 GUCD1 GUK1 GYS1 H2AC6 H2AZ2 HACL2 HADHA HBS1L HDAC1 HDAC9 HEATR6 HECTD4 HECW1 HELZ HEYL HIBADH HIF1A HIPK3 HIRA HK1 HK2 HLCS HM13 HMCN1 HMGA2 HNRNPM HOOK1 HOOK3 HOXC6 HOXC9 HP1BP3 HPN HSF1 HUNK HYLS1 ICA1 ICMT IFT172 IFT80 IGF2 IGF2R IGFBP5 IGFBP7 IKBKB IKZF1 IKZF3 IL1A IL34 IL4I1 ILKAP INPP4A INPP5A INSR INTS1 INTS13 INTS8 INTS9 IP6K1 IPO11 IPO8 IPPK IQCB1 IQGAP1 IQSEC1 IRF7 IST1 ITGB5 ITPK1 ITPKC ITPR2 JADE1 JAZF1 JUP KANSL1 KANSL2 KAT14 KAT6A KAT6B KAT8 KATNAL1 KATNBL1 KCNH2 KCNIP4 KCNMB4 KCNQ1 KCNU1 KCTD10 KCTD20 KDM2A KDM4B KDM5C KDM6A KDM6B KDR KHDC4 KHDRBS3 KHSRP KIAA1671 KIAA1755 KIAA1958 KIDINS220 KIF15 KIF16B KIF21A KIF5A KIF5C KIRREL3 KLF16 KLHDC4 KLHDC9 KLHL18 KLHL20 KMT2B KMT2C KMT2E KMT5B KNL1 KRT38 KRT8 KTN1 L2HGDH LAMA5 LAMC1 LANCL2 LAP3 LARGE1 LCOR LDHB LHFPL2 LHFPL6 LHPP LIFR LIG3 LIMCH1 LIMK2 LIN54 LIPA LITAF LLGL2 LMAN2 LMBR1 LMBR1L LMO7 LMTK2 LNPEP LONP1 LONP2 LPAR1 LPAR3 LPCAT1 LPCAT2 LPP LRCH4 LRIG3 LRMDA LRP12 LRP3 LRP5 LRRC1 LRRC45 LRRC8E LRRK2 LRRN4 LRTOMT LTBP1 LUC7L LUC7L3 MACF1 MAD1L1 MAD2L1 MAFF MAGOHB MAL2 MAML2 MANF MAP1S MAP2K4 MAP3K11 MAP3K8 MAP4 MAP7 MAPK1IP1L MAPK9 MAPKAP1 MAPKAPK5 MAPRE3 MARF1 MBD2 MBNL1 MBOAT1 MBTD1 MCF2L2 MCPH1 MCU MDM2 MED1 MED13 MED13L MED16 MED25 MEF2A MEGF6 MEGF8 MELK MEN1 METTL24 MGA MGAT4B MGST3 MIB1 MIDEAS MIER2 MINDY1 MIPOL1 MITF MKI67 MKLN1 MLLT10 MMUT MND1 MOCOS MPDU1 MPDZ MPND MPRIP MRAS MROH1 MROH2B MRPL1 MRPL11 MRPL21 MRPL48 MRPL50 MRPS23 MRTFB MSH2 MSI2 MST1 MTAP MTERF1 MTERF3 MTF2 MTIF3 MTM1 MTMR12 MUC16 MUC4 MVP MYDGF MYH11 MYH14 MYH9 MYLK MYO10 MYO15B MYO18A MYO1B MYO1D MYO1E MYO6 MYO9A MZF1 N4BP2L2 NAA25 NAA35 NAALADL2 NAP1L4 NARF NAV3 NCAN NCAPD2 NCEH1 NCK2 NCOA3 NCOR1 NDRG1 NDUFS4 NEBL NECAP2 NEDD9 NELL2 NETO2 NF1 NF2 NFASC NFAT5 NFATC1 NFE2L3 NFIB NFIX NFKBIA NFKBIL1 NISCH NLN NME2 NNT NOL4L NOS1AP NPAS2 NPAS3 NPC1 NPTN NRCAM NREP NRG1 NRXN1 NSD1 NSD2 NSD3 NSRP1 NTRK1 NUBPL NUCKS1 NUDT19 NUDT22 NUDT9 NUMA1 NUMB NUP107 NUP133 NUP153 NUP160 NUP50 NUP62 NUP85 NUP93 NVL NXT1 OLA1 OR2T2 OS9 OSBP2 OSBPL1A OSMR OTUD4 OXSR1 P2RX4 P3H1 PACS2 PACSIN2 PADI2 PALS1 PAPOLA PAPSS2 PARD3 PARD3B PARN PARP1 PARVA PATJ PATL1 PBRM1 PBX1 PCBP2 PCDHGA1 PCDHGA2 PCDHGC3 PCGF3 PCMT1 PCMTD1 PCP4L1 PDE10A PDE3B PDE4D PDE7A PDGFD PDGFRA PDK3 PDLIM3 PDSS2 PDZRN4 PEAK1 PEDS1 PEDS1-UBE2V1 PER3 PEX14 PEX3 PFKFB3 PGAP3 PGD PGGT1B PGR PGS1 PHF10 PHF12 PHF21A PHF8 PHIP PHOSPHO1 PHRF1 PHTF1 PI4K2A PIAS3 PIAS4 PICK1 PIGL PIGR PIK3C2B PIK3CB PIK3R1 PIN4 PINX1 PIP4K2A PIP5K1B PIP5K1C PITPNA PITPNC1 PITPNM1 PKNOX1 PKNOX2 PLA2G4C PLA2G7 PLBD1 PLCB1 PLD3 PLEKHA5 PLEKHA6 PLEKHA7 PLEKHG1 PLEKHG4B PLEKHH1 PLEKHJ1 PLEKHO2 PLPBP PLPP1 PLXDC2 PMEPA1 PMS2 PNCK PODXL POLA1 POLDIP3 POLE POLR2B POLR2E POLR3H POU2F1 PPA2 PPARG PPFIA1 PPFIA3 PPFIBP1 PPIG PPM1D PPM1E PPM1H PPP1CB PPP1R12A PPP1R12B PPP1R12C PPP1R13L PPP1R16A PPP1R37 PPP1R9A PPP2R1B PPP2R2A PPP2R2C PPP3CA PPP3R1 PPP4R1 PPP4R3B PPP6R3 PPTC7 PPWD1 PRDM11 PRELID3B PRIM2 PRKAB1 PRKAR2A PRKCI PRKCSH PRKD2 PRKN PRKRIP1 PRP4K PRPF31 PRPF40B PRPF8 PRPSAP2 PRR19 PRRC2B PRRG2 PRTFDC1 PSMB6 PSMD11 PSMG2 PSPC1 PTBP1 PTBP2 PTDSS1 PTEN PTGES3L-AARSD1 PTGFRN PTK2 PTK2B PTPN1 PTPN12 PTPN14 PTPN6 PTPRA PTPRB PTPRF PTPRK PTPRS PTPRT PTPRZ1 PUM1 PXN PYGB QKI QSER1 R3HDM2 R3HDM4 RAB10 RAB11FIP1 RAB12 RAB3IP RAB40C RAB4A RAB5C RAB7A RABEP1 RABL6 RAD23B RAD51AP1 RAD51B RAD54L2 RAD9A RAF1 RAI14 RALBP1 RALGAPB RALGPS1 RALY RANBP10 RANBP17 RAP1B RAPGEF2 RAPGEF5 RARA RARRES1 RASA1 RASA3 RASGRP1 RB1 RBBP8 RBFOX2 RBM17 RBM27 RBM39 RBM47 RBM48 RBM6 RBMS2 RBPJ RC3H2 RCAN1 RCCD1 RCOR1 RECQL4 REL RERE REV3L RFC1 RFNG RFT1 RFX3 RFX7 RGS6 RHOA RHOT2 RHPN2 RIC8A RIC8B RICTOR RIDA RIMS2 RMDN1 RMI1 RNF111 RNF121 RNF13 RNF169 RNF213 RNF43 RNFT1 ROCK1 ROR1 RORA ROS1 RPAP3 RPH3A RPL5 RPLP2 RPRD2 RPS19 RPS2 RPS3 RPS6KA2 RPS6KC1 RRBP1 RRM2B RSF1 RTF2 RTL10 RTN3 RUNX1 SACK1D SACK1G SAMD4B SAP30BP SASH1 SBF1 SBNO2 SCAF1 SCAMP2 SCARB1 SCCPDH SCGB1D2 SCGB2B2 SCMH1 SCN4A SCNN1G SCO1 SCRIB SCYL1 SDHC SDHD SDK1 SEC16A SEC23B SEC61G SEC62 SEM1 SEMA3A SEMA4C SENP3 SENP6 SENP7 SEPTIN11 SEPTIN7 SEPTIN9 SERINC3 SESTD1 SETD1A SETDB1 SFTPB SGPP1 SGPP2 SGSM2 SH2D6 SH3GL1 SH3GLB1 SHANK2 SHB SHC1 SHROOM2 SHROOM3 SHTN1 SIPA1L2 SIPA1L3 SIRT7 SKAP1 SKI SKOR2 SLAIN2 SLBP SLC12A6 SLC12A7 SLC16A1 SLC16A7 SLC1A3 SLC1A6 SLC22A23 SLC22A3 SLC24A3 SLC25A13 SLC25A20 SLC25A21 SLC25A23 SLC25A32 SLC25A40 SLC26A6 SLC27A4 SLC29A1 SLC2A9 SLC35B3 SLC35E3 SLC35F2 SLC38A12 SLC44A1 SLC44A2 SLC44A5 SLC45A4 SLC66A2 SLC6A9 SLC8A1 SLFN5 SLIT1 SMAD3 SMAP2 SMARCA4 SMARCAD1 SMARCC1 SMC5 SMC6 SMDT1 SMG1 SMIM22 SMYD3 SNRNP40 SNRPA SNRPB SNTB1 SNTG2 SNX27 SNX29 SNX6 SNX8 SNX9 SOBP SOCS6 SOCS7 SOS1 SP110 SPAG5 SPAG9 SPATA6 SPECC1 SPECC1L SPEN SPHK2 SPIDR SPOCD1 SPON1 SPOP SPSB3 SPTBN2 SQOR SRF SRL SRP68 SRRD SS18L1 SSH3 ST3GAL3 ST3GAL4 STAG1 STAP2 STARD3 STAT4 STIM1 STIP1 STK10 STK24 STK26 STK3 STK38 STK4 STK40 STMN3 STRADA STRN3 STT3A STUB1 STX16 STX5 STXBP4 SUCLG2 SUFU SUGCT SUPT5H SWAP70 SYNE2 SYNGR2 SYT12 SYTL2 SYTL3 TAB3 TACC2 TADA1 TAF15 TAF3 TAF4 TAF8 TANC1 TAOK1 TAPT1 TARBP1 TATDN2 TBC1D14 TBC1D15 TBC1D17 TBC1D22A TBC1D30 TBC1D32 TBC1D5 TBCD TBL1XR1 TC2N TCF12 TCF3 TEAD1 TEAD2 TEAD4 TEN1 TENT4B TESMIN TEX10 TEX2 TFB2M TFCP2 TFEB TGFB1 THOC2 THRA THRAP3 THTPA TIA1 TIGAR TIMM17A TIMM9 TJP2 TK1 TK2 TLK1 TM9SF4 TMBIM4 TMBIM6 TMEM120B TMEM123 TMEM127 TMEM131 TMEM132B TMEM147 TMEM154 TMEM192 TMEM201 TMEM248 TMEM263 TMEM39B TMEM63A TMEM63B TMEM87A TMTC1 TMTC2 TMTC4 TMX1 TNFSF10 TNKS TNPO2 TNRC18 TOB1 TOM1 TOMM40 TOP1 TOP3A TOR3A TOX TP53BP1 TPRG1 TPX2 TRA2A TRAPPC10 TRAPPC3 TRAPPC6B TRAPPC9 TRIM25 TRIM33 TRIM37 TRIM41 TRIQK TRIT1 TRPC4AP TRPM7 TRPS1 TRUB2 TSC2 TSC22D2 TSFM TSPAN14 TSPAN31 TSPAN9 TTC28 TTC3 TTC6 TTLL10 TUBD1 TUBGCP3 TULP3 TULP4 TUT1 TUT4 TWF2 TXNDC11 TXNL1 UBA1 UBA3 UBA52 UBAC1 UBE4B UBL3 UBR5 UBXN2A UBXN7 UCK2 ULK4 UNC13B UNC13D UNC45A UNK UQCC1 URGCP URI1 USO1 USP13 USP21 USP24 USP25 USP31 USP32 USP34 USP36 USP38 USP39 USP42 USP43 USP47 USP6NL UTP18 UTRN UVRAG VAC14 VAMP3 VAMP7 VCL VEGFA VEZF1 VGLL4 VIRMA VKORC1 VOPP1 VPS13B VPS26C VPS36 VPS41 VPS8 VRK3 VWA3A WAC WAPL WARS1 WBP11 WBP1L WDR27 WDR35 WDR37 WDR59 WDR62 WDR70 WDR76 WDSUB1 WIF1 WIPF2 WNK1 WNK3 WRAP53 WWOX WWP1 WWP2 XRCC6 XRN1 YAP1 YARS1 YIPF1 YIPF4 YME1L1 YPEL2 ZBED4 ZBED6 ZBTB20 ZBTB21 ZBTB7A ZC3H11A ZC3H18 ZC3H7A ZC3HC1 ZDHHC2 ZDHHC20 ZFAND3 ZFP30 ZFP37 ZFP90 ZFYVE26 ZFYVE28 ZHX1 ZHX2 ZMAT3 ZMYM6 ZMYND11 ZMYND8 ZNF148 ZNF175 ZNF180 ZNF217 ZNF219 ZNF229 ZNF260 ZNF264 ZNF266 ZNF267 ZNF276 ZNF292 ZNF3 ZNF343 ZNF383 ZNF417 ZNF430 ZNF462 ZNF500 ZNF529 ZNF541 ZNF544 ZNF587 ZNF598 ZNF606 ZNF607 ZNF610 ZNF614 ZNF652 ZNF664 ZNF682 ZNF695 ZNF704 ZNF709 ZNF732 ZNF765 ZNF772 ZNF790 ZNF823 ZNF875 ZNF91 ZNFX1 ZNHIT6 ZNRF3 ZSCAN5A ZSWIM4 ZXDC ZZEF1

Column: 12864_2023_9889_MOESM2_ESM.txt--threeprime_symbol
Caption: data for validation of the predicted fusion transcripts. We found discordant read pairs supporting 4**2**  Additional file 2. Validated fusion genes in TCGA samples
Genes (1461): A2M AATF ABCA10 ABCA13 ABCA4 ABCB1 ABCC11 ABCC9 ABHD14A-ACY1 ABLIM1 ABR ACACA ACADVL ACBD3 ACCS ACKR3 ACLY ACOT7 ACOT9 ACOX1 ACSS2 ACTB ACTN4 ADAM10 ADAM12 ADAM2 ADAM22 ADAM32 ADAM9 ADAMTS12 ADAMTS17 ADAMTS6 ADAR ADCK5 ADCY10 ADGRA2 ADGRA3 ADGRB2 ADGRG1 ADH1B ADI1 ADM5 ADRA1D AFAP1 AFDN AFG1L AGBL2 AGBL4 AGO2 AGO3 AGTRAP AHI1 AHNAK2 AIMP2 AIRE AKAP7 AKAP8 AKAP8L AKIRIN1 ALB ALCAM ALDH3B1 ALG14 ALG8 ALPK1 ALPL AMHR2 AMOTL1 ANAPC11 ANK3 ANKFN1 ANKRD13B ANKRD24 ANKRD26 ANKRD46 ANKS1B ANKUB1 ANLN ANO1 ANO10 ANO3 ANP32A AP1B1 AP1M1 AP2A1 AP3D1 AP4E1 APOO APP APPBP2 AQP1 ARCN1 ARFGEF1 ARFIP1 ARG1 ARHGAP1 ARHGAP22 ARHGAP29 ARHGDIA ARHGDIG ARHGEF2 ARHGEF37 ARID1B ARID4B ARMC3 ARMC8 ARPC3 ARX ASB18 ASB4 ASB9 ASCC2 ASH1L ASL ASPA ATF1 ATF3 ATP11A ATP13A2 ATP1B2 ATP2B4 ATP2C2 ATP6V1D ATXN3 AUNIP AUTS2 AVIL AXIN1 B4GALNT1 B4GALNT2 B4GALT1 B9D1 BAALC BAAT BABAM2 BAIAP2 BAIAP2L1 BATF2 BAX BBOX1 BBS9 BCAR3 BCAS3 BCAT2 BCL2L1 BCL3 BCL7C BCOR BIN2 BIRC6 BLM BPTF BRDT BRIP1 BRWD1 BSCL2 BTBD7 BTRC C2CD5 C2orf92 C9 CA10 CABIN1 CABP2 CACNA1C CACNA1D CACNA2D2 CACNA2D4 CACNB1 CACNG2 CACNG4 CACNG6 CADM3 CALN1 CALR CAMK4 CAMTA1 CAP1 CAP2 CAPN1 CAPN12 CAPZA2 CAPZB CARD8 CARM1 CARMIL1 CASC3 CAST CAT CBFA2T2 CBLL1 CBX1 CC2D1B CCDC110 CCDC149 CCDC178 CCDC18 CCDC57 CCDC61 CCDC7 CCDC88A CCDC88B CCDC91 CCND1 CCND2 CCNK CCSER1 CCT3 CCT4 CCT5 CD74 CDADC1 CDC14B CDC42BPB CDC45 CDH1 CDH13 CDH18 CDH23 CDH4 CDH6 CDK12 CDK5RAP1 CDK5RAP3 CDK6 CDKN2A CDON CDR2L CDRT4 CDYL CEACAM16 CEACAM21 CEACAM6 CEACAM7 CEBPZ CELF1 CELF5 CELF6 CEP112 CEP70 CERS4 CFAP46 CFDP1 CGGBP1 CHAF1A CHCHD2 CHD9 CHEK2 CHID1 CHMP1A CHMP4B CHRM3 CHRND CIB3 CIC CIDEA CIITA CKM CLEC4M CLIC2 CLIC4 CLIC5 CLNS1A CLPTM1L CLSTN2 CLTC CLTCL1 CLU CNBD1 CNGB3 CNIH2 CNOT1 CNOT11 CNST CNTN3 CNTN5 CNTNAP2 COA1 COG4 COL22A1 COL23A1 COL27A1 COL4A1 COL5A3 COL6A1 COL8A1 COL9A2 COMMD1 COMMD7 COPS3 COX6B1 COX6C CPA6 CPB2 CPEB2 CPLX1 CPM CPNE2 CPNE8 CPQ CPSF1 CPT1C CPVL CRADD CREB5 CREBL2 CRIM1 CRISP1 CRYBB2 CRYBG1 CS CSDE1 CSMD1 CSNK1A1 CSNK2A1 CTBP1 CTDP1 CTDSP2 CTDSPL CTNNA1 CTNNA3 CTSB CTSF CTSW CTTN CUBN CUL5 CUL7 CYFIP1 CYP27B1 CYP4F22 CYP4F3 CYRIA CYSLTR2 CYYR1 DAAM2 DAB1 DAP DAPL1 DARS2 DBNDD1 DCDC2 DCP1A DCP1B DCTN2 DCUN1D1 DCUN1D5 DDOST DDX1 DDX3X DDX42 DENND1A DGKG DHDDS DHRS7 DHX29 DHX30 DHX37 DHX40 DHX57 DHX9 DIAPH2 DIS3L DISC1 DISP3 DLG2 DMD DMXL1 DMXL2 DNAAF11 DNAH10 DNAH17 DNAH5 DNAH6 DNAI7 DNAJC1 DNAJC16 DNAJC17 DNAJC27 DNAJC6 DNER DNTTIP1 DOCK2 DOCK3 DOK5 DPCD DPP6 DSTN DTNB DTX3 DUS4L DUSP15 DYDC2 DYNC2I2 DYNLT2B ECI1 ECPAS ECT2L EDARADD EEF1A1 EEF1AKMT3 EEPD1 EFCAB3 EFCAB8 EFHD2 EGFR EGLN3 EHBP1 EIF2A EIF2AK2 EIF2B1 EIF2B3 EIF2S1 EIF3E EIF3J EIF3L ELAVL3 ELF3 ELOF1 EMC6 EME1 EMP1 EMP2 ENDOV ENO3 ENTPD2 ENTPD5 ENTPD6 EP300 EPAS1 EPHA2 EPHB2 EPN2 EPRS1 EPS8L2 ERBB2 ERBB4 ERC1 ERC2 ERCC1 ERCC2 ERF ERGIC1 ERGIC2 ERI3 ERP44 ESR1 ESRRG ETV7 EVC EXOC3 EXOC3L1 EXOSC5 EZH1 EZR F12 F7 FABP5 FADD FAM107B FAM114A1 FAM13A FAM161A FAM168A FAM168B FAM178B FAM187B FAM193B FAM222B FAM81A FANK1 FAR1 FARP1 FBLIM1 FBXL20 FBXO11 FBXO36 FBXW7 FCF1 FERMT1 FGD4 FGF12 FGF14 FGF19 FGG FGR FHAD1 FHDC1 FHIT FHOD3 FIG4 FKBP8 FKBP9 FLOT2 FMN2 FNBP1L FNDC3A FOLR1 FOXJ2 FOXO1 FRMD4A FRMD4B FRMD8 FRS2 FSBP FSTL3 FSTL4 FTO FXR1 FXYD5 FYN GALNS GALP GARNL3 GATA5 GBF1 GCNT2 GDAP1 GDI2 GFAP GGA3 GIT1 GLDC GLYAT GLYATL2 GLYR1 GMDS GNAL GNAO1 GNAS GNB1 GNE GNL3 GPATCH2 GPATCH4 GPBP1 GPD2 GPHN GPR155 GRID2 GRIN2A GRIP1 GRK3 GSAP GSPT1 GSR GSTA5 GTF2A2 GTF2I GTF2IRD1 GTF3C2 GTPBP1 GUCD1 GUCY2C H2AC6 H2BW2 HAGHL HBS1L HCFC1 HCN1 HCST HDLBP HECA HECW1 HELZ HEPACAM2 HERC1 HGF HIBADH HIGD1C HM13 HMGA2 HMGB1 HNRNPC HOMEZ HOXB3 HPS4 HS1BP3 HS6ST2 HSPA12B HSPA8 ICMT IFITM2 IFT122 IFT140 IFT38 IGF2R IGFBP5 IGFBP7 IKZF3 IL13RA1 IL17F IL18RAP IL9R IMMP2L INHBE INTS9 IPO5 IQCH IQCK IQSEC1 ITGB3 ITPK1 ITPR2 IZUMO1 JAK3 JARID2 JUP KASH5 KAT14 KAZN KCNH2 KCNIP1 KCNIP4 KCNK6 KCNMB2 KCNMB4 KCNT1 KCNT2 KCNU1 KCTD2 KCTD20 KCTD8 KDM2A KDM5C KDSR KHDC4 KHDRBS3 KIAA0319 KIAA0586 KIAA0825 KIAA1217 KIAA1328 KIF1B KIF22 KIF5A KIRREL3 KLC1 KLHL11 KLHL21 KLHL26 KMT2C KPNA5 KPNA6 KYNU LAMA5 LAMC3 LAMP3 LANCL2 LARGE1 LARS2 LBHD1 LDB2 LDHB LDLRAD3 LGALS3 LGR5 LHFPL2 LHFPL3 LIM2 LIMD1 LIN9 LINGO1 LINGO2 LINGO3 LIPC LITAF LMBRD1 LMF1 LMNA LMO7 LONP1 LPAR1 LPAR6 LPCAT2 LPO LRBA LRCH4 LRMDA LRP1B LRRC4C LRRC56 LRRC7 LRRN2 LRRTM3 LRTOMT LTBP1 LTO1 LUM LUZP1 LUZP2 LY6G5B LY9 LYAR MACROD2 MAD1L1 MAFF MAMLD1 MAN1A2 MAN2B1 MAP2K4 MAP2K5 MAP2K6 MAP2K7 MAP6 MAPK10 MAPK11 MAPKAP1 MAPRE2 MARCHF7 MARCHF9 MARK3 MAVS MBD3 MBD6 MBOAT2 MBOAT7 MBP MCC MCF2L2 MCHR1 MCHR2 MCM8 MDFIC MDM2 MDM4 MECOM MED1 MED15 MED24 MEIOB MEP1A MET METTL1 METTL25 MEX3D MFSD12 MGA MGAT4A MGAT4B MGLL MGME1 MIA2 MIDEAS MIPOL1 MLLT6 MMP14 MMP24OS MMP27 MON2 MPHOSPH8 MPIG6B MPO MPZL1 MROH2A MROH2B MROH5 MROH9 MRPL1 MRPL15 MRPL33 MRPL48 MRPS18B MRPS30 MRRF MSH6 MSI2 MSN MSR1 MSRB3 MST1 MT3 MTCL2 MTERF1 MTERF3 MTFR1 MTIF3 MTRF1 MUC3A MUC6 MVB12B MVP MXI1 MYBBP1A MYBPC1 MYH11 MYH14 MYH7B MYH9 MYO18A MYO1B MYO1D MYO5B MYO9B NAP1L1 NARS2 NAT1 NCAN NCEH1 NCKAP5 NCOA2 NCOA3 NCOA5 NDRG1 NDUFS2 NEBL NECAB2 NECTIN4 NEDD8 NELFCD NFAM1 NFASC NFATC1 NFIA NFIB NFIX NGF NHEJ1 NIM1K NIPAL2 NIPAL3 NIPSNAP2 NKAIN2 NKAIN3 NLN NME7 NOS1AP NOSIP NOTCH2 NPAS3 NPLOC4 NPM1 NPSR1 NR3C1 NRCAM NSF NSG2 NSL1 NSUN2 NTAQ1 NTRK1 NTSR1 NUB1 NUBPL NUMA1 NUP107 NUP210L NUP85 NUPR2 NXN NXPH1 OC90 OCIAD2 OGA OLA1 OMD OR4D2 OR7D4 OR9K2 OS9 OSBP2 OSBPL1A OSBPL2 OSBPL5 OSMR P2RY6 P3H3 PACS1 PACSIN1 PACSIN2 PADI1 PAK1 PARD3B PARP14 PAWR PAX5 PBRM1 PC PCBP2 PCDH15 PCMT1 PDGFRA PDIA3 PDSS2 PDZD4 PDZRN4 PEDS1-UBE2V1 PELI2 PEPD PER2 PEX1 PEX11G PEX12 PEX5L PGAP3 PGAP6 PGM5 PGS1 PHACTR2 PHF12 PHF2 PHOSPHO1 PHTF2 PHYHIP PICALM PICK1 PIGG PIGV PIK3C2B PIK3C2G PIK3CA PIK3CB PIK3R3 PIN4 PIP5K1B PITPNA PITPNC1 PKIG PKP4 PLA2G4C PLA2G6 PLAAT5 PLAC8L1 PLB1 PLEC PLEKHA6 PLEKHM1 PLPBP PMS1 PNPLA8 POLD3 POLDIP2 POLN POLR1D POLR2F POMT2 PON2 POT1 POU6F2 PPARG PPFIA1 PPIE PPM1E PPM1H PPME1 PPP1R12B PPP1R13L PPP1R37 PPP1R3A PPP2R2C PPP2R5C PPP4R1 PPP6R1 PPP6R2 PPP6R3 PRDM5 PRELP PREX1 PRH1 PRKAR2A PRKCH PRKCI PRKCSH PRKD1 PRKN PRPF31 PRPH2 PRR19 PRR27 PRR4 PRSS23 PSAP PSD3 PSPH PSPN PTAFR PTEN PTGFR PTGIS PTK2 PTP4A2 PTPDC1 PTPN1 PTPN2 PTPN22 PTPRB PTPRD PTPRG PTPRJ PTPRN2 PTPRR PTPRS PTPRT PTPRZ1 PUM2 PXMP4 PYM1 QSOX2 R3HDM2 RAB10 RAB11FIP1 RAB11FIP3 RAB37 RAB3IP RAB4A RAB4B RAB6A RAB7A RAD23A RAD23B RAD51 RAD51B RAD54B RAI1 RALA RALBP1 RALGDS RALGPS2 RALYL RANBP17 RAP1B RAP1GAP RAPGEF2 RAPGEF6 RARRES1 RASGEF1B RASSF3 RB1 RB1CC1 RBBP4 RBFOX1 RBFOX2 RBKS RBL1 RBM24 RBM42 RBM47 RBP1 RCAN1 RCAN2 RCC1 RCOR1 RDH11 RDH13 RDH8 REEP6 REL REM1 REN REPS2 RERE RET RETREG2 RETREG3 RFT1 RFX4 RHAG RHOT1 RIN2 RIT1 RNF10 RNF126 RNF2 RNF216 RNF31 RNF38 RORA ROS1 RP1 RPH3A RPH3AL RPL22L1 RPL5 RPRD1B RPRD2 RPS2 RPS6KB2 RRBP1 RRN3 RRP12 RRP15 RSPO3 RTF2 RTKN2 RTN4 RTTN RUFY1 RUNDC3B RUNX1 RUVBL1 RUVBL2 SAMD7 SAXO5 SCAMP3 SCD5 SCFD2 SCGB2B2 SCGN SCMH1 SCYL1 SDCCAG8 SDF4 SEC23B SEC61G SEMA3D SEMA6D SENP1 SENP6 SEPTIN14 SESN1 SETD2 SFI1 SFSWAP SFTPB SFXN5 SGCA SGCZ SGF29 SGK2 SGMS1 SH2D1B SH2D6 SH3GL1 SH3KBP1 SHANK2 SHANK3 SHC1 SHC2 SHC4 SHROOM3 SIVA1 SKOR2 SLAMF7 SLC12A8 SLC1A6 SLC22A16 SLC22A17 SLC22A6 SLC24A3 SLC25A13 SLC25A17 SLC25A20 SLC25A21 SLC25A23 SLC26A6 SLC29A1 SLC2A9 SLC35A1 SLC35E2B SLC35E3 SLC44A1 SLC44A2 SLC45A4 SLC52A2 SLC7A5 SLC7A6 SLC7A9 SLFN5 SLIT3 SMAP2 SMARCA2 SMARCA4 SMARCC1 SMYD3 SNRPB SNRPD1 SNTB1 SNTG1 SNU13 SNX27 SNX29 SNX3 SNX30 SNX8 SNX9 SOBP SORBS2 SOX13 SOX5 SPAG4 SPAG9 SPARC SPATA16 SPATS2 SPATS2L SPECC1 SPECC1L SPG7 SPINK8 SPIRE2 SPNS1 SPON1 SPSB1 SPTBN1 SREK1IP1 SRP14 SRP68 SRRD SRSF11 SS18L1 SSB SSH2 SSU72 ST14 ST3GAL2 ST6GALNAC3 ST6GALNAC5 ST8SIA1 STAM STARD3 STK10 STK38 STK38L STK39 STX17 SUFU SUGCT SULF1 SUPT3H SUPT5H SUPV3L1 SUSD4 SYBU SYCP2L SYDE1 SYN3 SYNE2 SYNRG SYT15 SYTL3 TACC3 TACR1 TADA2A TAF13 TAF15 TAFA5 TAL1 TALDO1 TARBP1 TARM1 TASOR2 TASP1 TBC1D1 TBC1D17 TBC1D26 TBC1D30 TBC1D9B TBCA TBCK TBKBP1 TBL1XR1 TBX4 TDRD12 TEAD1 TECPR2 TECTA TENM1 TESMIN TEX26 TEX264 TEX46 TEX9 TFB2M TFE3 TFF1 TGFA TGFB1 TGFB2 THAP8 THOC2 THRA THRAP3 THSD7B TIAM2 TIGIT TIMP2 TJP3 TKT TLE4 TM4SF4 TM9SF4 TMBIM6 TMCO4 TMEM108 TMEM11 TMEM117 TMEM123 TMEM131L TMEM143 TMEM14B TMEM170A TMEM181 TMEM184C TMEM204 TMEM222 TMEM230 TMEM258 TMEM259 TMEM40 TMEM63B TMEM94 TMEM95 TMTC4 TNFAIP8 TNP2 TNPO3 TNRC6C TNS1 TOP2A TP53 TPPP TPRG1 TPX2 TRABD2B TRAFD1 TRAP1 TRAPPC12 TRAPPC3 TRAPPC6A TRAPPC8 TRAPPC9 TRIB1 TRIM28 TRIM37 TRIM47 TRIM55 TRIQK TRIT1 TRPM4 TRUB2 TSEN54 TSFM TSHZ2 TSKU TSPAN18 TSPAN31 TSPAN33 TSPAN9 TSR2 TTC3 TTC7A TTLL10 TTLL13 TTLL2 TTLL6 TTYH1 TUBD1 TUBGCP3 TULP4 TUSC3 TXNDC11 UBA1 UBA7 UBAC2 UBE2D2 UBE2T UBN1 UBR4 UBXN2A UCK2 UGT2A3 ULK4 UNC13D UNC5D UQCC1 UQCC3 URB1 URI1 USH1C USO1 USP10 USP32 USP36 UVRAG VAMP8 VAV1 VBP1 VCL VDAC1 VGLL4 VIPR2 VMP1 VOPP1 VPS13B VPS16 VPS39 VPS45 VRK3 VWA3A VWC2 VWF WAC WASF1 WDR72 WDR90 WEE1 WIPF2 WNK3 WNT5B WNT7A WRAP73 WWOX WWP2 XRRA1 YAP1 YBEY YBX3 YJU2B YTHDF2 ZAR1L ZBTB11 ZBTB20 ZBTB46 ZC3H18 ZC4H2 ZDHHC14 ZDHHC16 ZDHHC2 ZDHHC21 ZER1 ZFP2 ZFX ZFYVE26 ZFYVE28 ZMAT3 ZNF121 ZNF143 ZNF184 ZNF208 ZNF226 ZNF260 ZNF266 ZNF3 ZNF346 ZNF365 ZNF385B ZNF407 ZNF420 ZNF444 ZNF451 ZNF526 ZNF528 ZNF536 ZNF544 ZNF547 ZNF567 ZNF589 ZNF599 ZNF609 ZNF623 ZNF664 ZNF674 ZNF695 ZNF76 ZNF780B ZNF823 ZNHIT3 ZNRF2 ZSCAN18 ZSCAN4 ZSCAN5A
